Paper: PMC9207501
Gene lists read by software from the paper's tables and supplementary files (Rummagene). Names were converted to human gene symbols, whatever the organism studied; row order is not kept.

Column: Table_1.docx-0-Supplementary_Table_S1_139_tumor_susceptibility_genes
Caption: Click here for additional data file
Genes (18): AIP, BLM, ATR, BRIP1, BRCA2, APC, BAP1, BUB1B, CDK4, ALK, AXIN2, CBL, CDC73, BARD1, BMPR1A, CDH1, BRCA1, ATM

Column: Table_1.docx-0-Supplementary_Table_S1_139_tumor_susceptibility_genes_2
Caption: Click here for additional data file
Genes (18): EPCAM, CHEK1, ERCC5, ERCC1, EGFR, CYLD, ERCC2, CDKN1C, ERCC4, ELANE, CDKN2A, ERCC3, DIS3L2, DICER1, CHEK2, CEBPA, CDKN1B, DDB2

Column: Table_1.docx-0-Supplementary_Table_S1_139_tumor_susceptibility_genes_4
Caption: Click here for additional data file
Genes (17): FANCG, FANCD2, FANCI, EXT2, FANCM, FANCA, FH, FANCF, FANCE, FANCL, FANCC, FAS, FLCN, GALNT12, EZH2, FANCB, EXT1

Column: Table_1.docx-0-Supplementary_Table_S1_139_tumor_susceptibility_genes_6
Caption: Click here for additional data file
Genes (18): HMBS, MRE11, GPC3, KIT, MAX, HNF1A, MEN1, MITF, LASP1, MET, GJB2, GREM1, HRAS, GEN1, MLH3, MC1R, MLH1, HOXB13

Column: Table_1.docx-0-Supplementary_Table_S1_139_tumor_susceptibility_genes_8
Caption: Click here for additional data file
Genes (18): MTUS1, PMS1, MUTYH, POLD1, NSD1, NF2, POLE, PALB2, PALLD, PHOX2B, PDGFRA, NBN, NF1, MSH6, NTRK1, MTAP, PMS2, MSH2

Column: Table_1.docx-0-Supplementary_Table_S1_139_tumor_susceptibility_genes_10
Caption: Click here for additional data file
Genes (18): RET, PPM1D, RECQL4, PRSS1, POLH, RAD51D, PTCH2, RHBDF2, PRKAR1A, RAD50, PTPN11, RUNX1, PTCH1, RECQL, PTEN, RAD51C, RB1, RAD51B

Column: Table_1.docx-0-Supplementary_Table_S1_139_tumor_susceptibility_genes_12
Caption: Click here for additional data file
Genes (18): TGFBR1, SDHD, SMAD4, SOS1, SDHAF2, STAT3, TMEM127, SLX4, SDHB, SMARCE1, SUFU, SDHC, TERT, SDHA, SBDS, SMARCA4, SMARCB1, STK11

Column: Table_1.docx-0-Supplementary_Table_S1_139_tumor_susceptibility_genes_14
Caption: Click here for additional data file
Genes (13): VHL, UROD, XPA, USHBP1, WRN, TP53, WT1, XRCC2, ZMAT3, XPC, TSC1, VEGFA, TSC2
